Source: Rummagene, which extracts columns of genes from supplementary tables. Genes are given as human symbols even where the study used another organism, and not in the table's order.

Genes (16): AACS ACSF2 ACSF3 ACSL1 ACSL3 ACSL4 ACSL5 ACSM1 ACSM2A ACSM2B ACSM3 ACSM5 ACSS1 ACSS2 ACSS3 SLC27A2
Column: mmc1.pdf-7-Unnamed_0; mmc1.pdf-8-Unnamed_0

Paper: PMC12179626
